Paper: PMC10837355
Source: Rummagene, which extracts columns of genes from supplementary tables. Genes are given as human symbols even where the study used another organism, and not in the table's order.

Column: ADVS-11-2304617-s003.pdf-0-Gene
Genes (6): CCL2, CD86, ICAM1, MMP1, MMP13, TXNIP
